Paper: PMC13750079
Gene lists read by software from the paper's tables and supplementary files (Rummagene). Names were converted to human gene symbols, whatever the organism studied; row order is not kept.

Column: pr6c00385_si_001.pdf-8-gene_name
Genes (29): GPLD1, APOM, BCHE, CLU, ITIH1, SELENOP, IGFALS, SERPINA4, TF, IGF2, ITIH2, F13B, PROC, FGA, IGFBP3, AHSG, PGLYRP2, PON1, TTR, APOA1, SPP2, GSN, KLKB1, ATRN, CLEC3B, FGG, CYB5R3, FGB, PLG

Column: pr6c00385_si_002.xlsx-Table_S4-Table_S4_Associations_between_all_proteins_and_65_clinical_features
Genes (493): CFHR1, ORM1, CP, CPB2, CFP, C8A, PRG4, PSMA5, THBS4, YWHAZ, AGT, IGFBP3, SAA1, TMSB4X, MTPN, CD99, FGA, S100A9, C1RL, F10, LILRA3, KNG1, DSP, APOC3, TNC, MYH1, SAA2, HBG1, G6PD, COL6A1, DDX39A, F9, LOC102723407, CAT, H3C12, MYH9, HGFAC, S100A12, SPAG6, HTRA1, LTBP1, RAC1, S100A6, LRG1, GAPDH, CKM, PDCD6, FABP1, PSTPIP1, URB1, PSMB1, THBS1, SERPINA3, NR0B1, ALDOA, CNDP2, ARHGDIB, F5, VTN, ACTBL2, FBLN5, APOF, NID1, ALDH1A1, TGFBI, APOB, FASN, MPO, HSPA5, C4A, TPI1, EEF1A1, PDIA3, ACTN4, RBP4, CTSG, HSPG2, CALML5, TUBB1, NRP1, COLEC10, SPARCL1, AHSG, KRT78, KRT10, ABCA1, CAVIN2, IGLL1, LCP1, STIP1, VSIG4, LCN2, LGALSL, UGP2, FSTL1, HSPD1, NUCB1, RARRES2, SELL, OLFM1, TKFC, SELENBP1, PROCR, APOA4, UBQLN1, FETUB, SERPIND1, ITIH4, CDH1, KRT9, HRNR, C4B_2, GOT2, WARS1, PPIA, PON3, C7, C4BPB, HABP2, PLTP, CRP, FBLN1, PGAM1, CDH13, CPN1, LDHB, APOL1, HSP90AB1, ALB, ILK, MBL2, REG1A, LRP1, ETNK2, C1QC, PON1, CA1, COLEC11, HPR, CST3, H2AC8, SERPINA6, CHI3L1, CFI, SH3BGRL3, APOC4, C6, CD14, PSMA6, CFHR5, KRT14, MRC1, PLG, LTF, KPNB1, CRTAC1, SPP1, RDX, FERMT3, GGH, SOD3, H2BC12, KRT2, PGLYRP1, GLUD1, LPA, TPM3, PROC, MASP1, SERPING1, PCSK9, CALR, C9, CORO1C, LMAN2, LAMC1, B2M, ADARB1, SELENOP, PSMB4, FCGBP, THBS2, PGK1, A1BG, FBP1, HSP90AA1, LTA4H, ICOSLG, APOE, HSP90B1, IGFBP2, ECM1, APOA2, AKAP9, QSOX1, SOD1, TYMP, PTBP1, CCL14, AZU1, CTSB, PVR, PRTN3, COL1A1, MMRN1, RAB21, ADIPOQ, TNXB, HP, HNRNPA1, PPIB, CNDP1, H1-3, SPARC, SERPINA7, ADH4, HBB, CLTC, FCGR3A, PSMB2, LYZ, SERPINF2, SERPINF1, VWF, CD5L, ACAA2, AMY2A, ITIH3, AASDHPPT, COL18A1, B4GALT1, LDHA, VCAM1, MMRN2, OIT3, PPBP, DPP4, AHCY, ITGA1, DBH, SERPINA5, BASP1, CSF1R, ACY1, ADAMTSL2, FCN2, CYB5R3, HPX, FCN3, GSTO1, PSMB6, CFD, H4C16, COL1A2, LUM, C8G, SBSN, SERPINA1, ZYX, ACTB, PRSS1, IGFBP5, FUCA1, PEBP1, RAN, FLNA, PFN1, PROS1, PI16, F11, COMP, MB, EEF1G, C2, MGLL, HBD, CAMP, IGFBP1, TIMP1, ICAM2, RNASE4, RPS27A, RNASE1, POTEJ, TTN, PLA2G7, EEF2, HRG, CKB, F13B, REG3A, JCHAIN, CORO1A, GPT, HSPA1A, LGALS3BP, ICAM1, CAPN1, EFEMP1, IGF2, HSPA8, IGFBP6, ATRN, POSTN, FKBP1A, MINPP1, FGL1, IGFALS, TKT, RPS3A, SERPINB1, EIF4A1, CFL1, ORM2, TEX51, APOH, LBP, MDH2, PLEK, F7, CTSD, A2M, FGB, KIF3C, IGFBP7, STXBP5, GOT1, PF4V1, MST1, GPI, SERPINA10, RASGRP2, ITIH1, PSMA1, CLEC3B, LYVE1, TLN1, KLKB1, CRISP3, AMBP, GSN, ANGPTL3, COL6A3, MMP2, GSR, FGG, KRT6A, GP1BA, KRT1, MMP9, FTL, ELANE, C1S, ADGRG6, TUBA1B, HLA-A, S100A4, NOTCH3, LCAT, CD44, GART, PEPD, FAH, TTR, AZGP1, ANPEP, CA3, F13A1, CPN2, PDLIM1, PSAP, KRT16, F2, CFB, MAN1A1, PKM, GP5, PROZ, CPS1, MYL1, WDR1, S100A8, SEMA4B, SERPINA2, PCOLCE, INHBC, F12, SERPINA4, PIGR, ITM2B, PGLYRP2, VCL, VIM, ADAMTSL4, CETP, GTF2IRD2, MAPRE2, APCS, SERPINC1, APOA1, CAP1, FSD1, SRGN, PRDX2, P4HB, OAF, CFHR4, IGFBP4, ADAMTS13, MASP2, PSMD2, C1R, C1QA, TALDO1, FN1, ASL, GPX3, C4BPA, PLXDC2, GRN, ACTA2, KRT5, PZP, C8B, CES2, CD163, BTD, CFH, VASN, PDIA4, PRDX6, VNN1, SFTPB, AOX1, ADH5, C3, CFHR3, C5, BCHE, LAMB1, MMP8, TPM4, APOC1, PGM1, DCD, HYOU1, CALM1, HBA2, CES1, ANG, CLU, SHBG, CFHR2, TXN, CDH5, APOC2, YWHAB, VASP, ITIH2, PPP1CA, SERPINE1, AFM, GANAB, NCAM1, PRG2, SAA4, PCYOX1, VCP, APOM, TAGLN2, APOD, GPLD1, CHL1, C1QB, TFPI, ACTN1, ALDOB, SPP2, MYLK, CHGA, DEFA1B, TF, SVEP1, PRDX1, TFRC, APMAP, MSN, PTGDS, FRMPD1, KIAA1958, TUBB4B, ENO1, GC

Column: pr6c00385_si_003.xlsx-Table_S5-Table_S5_Significant_protein-clinical_feature_correlation_pairs
Genes (161): VTN, AZGP1, CHI3L1, PON1, CLU, FGG, F10, C5, SERPINF2, CPN2, CA3, SERPINA7, C4BPB, APOM, PEBP1, GPI, KNG1, LDHA, FKBP1A, PTGDS, PGLYRP1, FAH, CFI, FCGR3A, CTSD, C8G, YWHAZ, CFHR1, PKM, B4GALT1, VCAM1, LYVE1, LCAT, ELANE, F5, APOF, SERPINA10, LRG1, SERPINA4, APCS, C6, A1BG, ALB, STXBP5, PCYOX1, FETUB, ICAM1, GTF2IRD2, HABP2, S100A4, PEPD, CD163, B2M, THBS2, F9, REG1A, SOD3, PROS1, APOA2, PLG, HP, CFD, LCN2, TAGLN2, TNC, CPB2, CHGA, ITIH2, SERPINC1, ACTBL2, CD44, PPBP, AMBP, HPX, CCL14, EEF1A1, MMP2, CST3, S100A8, FGL1, AFM, CKM, PIGR, EFEMP1, SAA2, PRSS1, FABP1, NRP1, BCHE, ACTB, GSR, VSIG4, RPS27A, SERPIND1, COL6A1, POTEJ, CFL1, SERPINA5, PSMA1, THBS4, F2, FGB, MYL1, LTA4H, KIF3C, TUBB4B, IGF2, C9, ACTA2, SAA4, VWF, TGFBI, PFN1, F13A1, FSTL1, TIMP1, ITIH1, MST1, TPM4, CDH13, NID1, APOA1, KLKB1, CRP, C4A, CPN1, IGFBP6, PZP, PF4V1, C3, THBS1, PRG4, HSPA1A, P4HB, PROC, RNASE1, SAA1, GC, SOD1, QSOX1, IGFBP3, TXN, CDH1, LCP1, COMP, SPP1, TALDO1, APOH, CSF1R, ALDOB, LBP, FSD1, IGFBP2, C4BPA, CFH, BASP1, HTRA1, LYZ, MB, FGA, CAT

Column: pr6c00385_si_004.xlsx-Table_S6-Table_S6_Full_list_of_84_proteins_quantified_by_PRM_and_their_cross-platform_performance
Genes (84): F9, CFP, FGA, APOL1, SERPINA4, MPO, LCN2, TF, LRG1, PON1, CFD, RBP4, CHI3L1, LTF, C5, F12, CTSD, MASP1, ENO1, HBD, A2M, SERPINF1, TTR, NRP1, FCGBP, PGLYRP1, ITIH3, SERPINA7, HP, CFB, SERPINC1, REG1A, ANPEP, F13A1, SERPINA10, B2M, AGT, PFN1, VWF, VCAM1, ITIH4, MST1, LILRA3, CD163, LGALS3BP, CLEC3B, ICAM1, HPX, FN1, F10, PPBP, QSOX1, CRP, CA1, CD5L, VTN, LBP, CLU, C3, CFL1, F2, TIMP1, ORM1, GC, FCN3, CD14, HBA2, SERPIND1, TFRC, PIGR, SERPINF2, MMP9, AHSG, PTX3, FGB, HBB, PLG, SOD3, SELL, FGG, SERPINA1, MASP2, SERPINA3, CPB2
